Paper: PMC13681186
Gene lists read by software from the paper's tables and supplementary files (Rummagene). Names were converted to human gene symbols, whatever the organism studied; row order is not kept.

Column: v1.xml-Table_1-Target_protein
Genes (5): STAT6 PHB1 EIF4A3 G3BP2 ZNFX1
